Paper: PMC5376484
Source: Rummagene, which extracts columns of genes from supplementary tables. Genes are given as human symbols even where the study used another organism, and not in the table's order.

Column: v1.xml-Table_2-Gene
Genes (49): NCF4 MASP2 IL2RA DCLRE1C IL2RG ITGB2 AICDA ADAM17 MEFV DKC1 CYBB CYBA STXBP2 SKIC2 MVK DOCK8 IKBKG PIK3R1 RAG2 SLC37A4 SH2D1A SKIC3 ADA HPS4 CD40LG HPS6 LIG4 FERMT1 IL21 IL10RA LRBA G6PC3 IL10RB FOXP3 STAT1 ZAP70 COL7A1 NCF2 HPS1 TTC7A IL10 WAS NCF1 XIAP BTK RTEL1 GUCY2C PLCG2 ICOS
